Paper: PMC9791329
Source: Rummagene, which extracts columns of genes from supplementary tables. Genes are given as human symbols even where the study used another organism, and not in the table's order.

Column: CTI2-11-e1435.nxml--Gene_name
Caption: healthy controls in gene set GSE69063. A group of 10 genes – GATA1, SELP, ITGA**2**  Validation panel genes, selected based on significance in microarray analysis, GSEA, or DAVID pathway analysis in severe anaphylaxis at T0 compared with healthy controlsGATA1SELPITGA2BMYL9GP1BAMPLF13A1ITGB3SPARCTLN1
Genes (10): ITGB3 TLN1 GATA1 MPL MYL9 SELP GP1BA F13A1 ITGA2B SPARC
